Paper: PMC3458651
Source: Rummagene, which extracts columns of genes from supplementary tables. Genes are given as human symbols even where the study used another organism, and not in the table's order.

Column: v1.xml-Table_1-TRP_Channel
Genes (28): MCOLN1, TRPM7, TRPC6, TRPC3, MCOLN2, PKD2L2, TRPM6, TRPV1, TRPC5, TRPM3, TRPM8, TRPC1, TRPV3, MCOLN3, PKD2L1, TRPM5, TRPV6, TRPA1, PKD2, TRPC7, TRPC4, TRPM4, TRPV2, TRPV4, TRPV5, TRPM2, TRPM1, PKD1

Column: v1.xml-Table_2-Antibody
Genes (7): TRPM1, PKD2, TRPC1, TRPC5, TRPV2, TRPM7, TRPC3
